Source: Rummagene, which extracts columns of genes from supplementary tables. Genes are given as human symbols even where the study used another organism, and not in the table's order.

Genes (24): C5 CCL11 CCL20 CCL21 CCR6 CEBPB CSF3 CXCL10 CXCL13 CXCL2 CXCL6 CXCR5 FASLG IFNA1 IL10 IL17A IL17F IL1A IL33 KNG1 RIPK4 TLR10 TLR9 TNFSF9
Column: MI2020-1348913.nxml--Genes
Caption: interleukins. Names and functions of the genes which correlate with PCSK9 are reported in **Table 2**  Correlation analyses of PCSK9 with genes involved in the inflammatory response in EATC5CCL11CCL20CCL21CCR6CEBPBCSF3CXCL2CXCL6CXCL10CXCL13CXCR5FASLGIFNγIL1βIL10IL17AIL17FIL33KNG1RIPK4TLR9TLR10TNFSF9

Paper: PMC7292972
